Paper: PMC4410068
Gene lists read by software from the paper's tables and supplementary files (Rummagene). Names were converted to human gene symbols, whatever the organism studied; row order is not kept.

Column: v1.xml-Table_2-GeneSymbol
Genes (40): GLB1, HSF5, MAP3K6, CLYBL, VKORC1L1, TUBA1B, ATIC, ZNF429, ABCA1, PPP1R12B, PRMT9, ELAPOR1, IL11RA, MRPS18B, KMO, RNF126, SLC11A2, SLC37A2, CLCN4, IFIH1, KRTAP5-1, MRPS22, PRDM1, TMEM68, SNTB1, RORA, SEMA4A, HERC2, NOL11, SLC66A2, CISH, RBBP8, PKIG, TNIK, MAD2L1BP, SMAP1, ZFPL1, ETS2, KBTBD3, ACER2

Column: v1.xml-Table_5-Gene_symbol
Genes (32): IL11RA, POLD3, IL33R, HSPA13, IFIT3, RBBP8, IL13RA1, RPA3, IL15RA, MDC1, SMUG1, HLA-G, IFI6, HLA-B, MX1, LIG4, IL16, IFIT5, IFIT1, POLI, IL17C, HSF5, IL18BP, IL1RN, LIG3, IFI44L, MSH2, RSAD2, IL23A, CDK7, IFIH1, HSPBP1
